Gene lists read by software from the paper's tables and supplementary files (Rummagene). Names were converted to human gene symbols, whatever the organism studied; row order is not kept.

Genes (10): DNMT1 DNMT3A DNMT3B NSUN2 NSUN3 NSUN4 NSUN5 NSUN6 NSUN7 TET2
Column: Table2.XLSX-Table_S2-Table-S2_m5C_regulators
Caption: Click here for additional data file

Genes (2070): A2ML1 ABCA1 ABCA12 ABCC1 ABCE1 ABHD12B ABHD14A ABHD5 ABI1 ABI2 ABL2 ABLIM3 ABTB2 ACAP2 ACOT9 ACSL3 ACSL4 ACSS1 ACTA2 ACTB ACTBL2 ACTG1 ACTL6A ACTN1 ACTN4 ACTR2 ACTR3 ACVR1 ADAM10 ADAM12 ADAM17 ADAM19 ADAM9 ADAMTS12 ADAMTS14 ADAMTS2 ADAMTS4 ADAMTS5 ADAMTS6 ADAMTSL4 ADAT1 ADH5 ADIPOR2 ADM ADORA2B AEBP1 AEBP2 AFAP1 AFAP1L1 AFAP1L2 AFF4 AFG2A AFM AGFG1 AGPAT4 AGPS AHNAK AHNAK2 AHR AIDA AK4 AKAP11 AKAP12 AKAP13 ALDH1A3 ALDH1B1 ALDH1L2 ALDH3B1 ALKBH4 ALKBH7 ALKBH8 ALPK2 ALPP AMIGO2 AMMECR1L AMOTL1 AMOTL2 ANAPC10 ANGPT2 ANGPTL2 ANGPTL4 ANKFN1 ANKIB1 ANKMY2 ANKRD24 ANKRD27 ANKRD28 ANKRD36B ANKRD37 ANKRD50 ANLN ANO1 ANO4 ANO6 ANP32E ANTXR1 ANTXR2 ANXA1 ANXA2 ANXA3 AOC3 AP1AR AP1S3 AP2B1 AP3M2 AP3S1 AP4E1 APBB2 APLP2 APOL1 ARAP2 ARCN1 ARF4 ARF6 ARFGEF1 ARHGAP11A ARHGAP18 ARHGAP20 ARHGAP21 ARHGAP23 ARHGAP29 ARHGAP32 ARHGAP42 ARHGAP5 ARHGEF10 ARHGEF12 ARHGEF17 ARHGEF7 ARID4A ARID4B ARIH1 ARL10 ARL4C ARL5A ARL5B ARL6IP5 ARL6IP6 ARL8B ARLN ARMC1 ARMC10 ARMC9 ARPC2 ARPC5 ARPP19 ARRDC3 ARSI ASAP1 ASAP2 ASCC3 ASPH ASPM ASPN ATAD1 ATAD2 ATF2 ATF7 ATG12 ATL2 ATL3 ATP10A ATP11B ATP11C ATP13A3 ATP1B3 ATP2A3 ATP2B4 ATP2C1 ATP6V0E2 ATP6V1C1 ATP6V1E1 ATP8B3 ATRX ATXN1 AVEN AVL9 AXL AZI2 AZIN1 B3GALNT1 B3GNT2 B3GNT5 B4GALT5 BACH1 BAG2 BAG3 BAG4 BARD1 BASP1 BAZ1A BBS7 BCAP29 BCAR3 BCAT1 BCL9L BDNF BEAN1 BEND6 BEX2 BEX5 BFAR BHLHE40 BHLHE41 BICC1 BICD1 BIRC2 BLTP3B BLZF1 BMAL2 BMP1 BMP2K BMP4 BMP8A BMPR2 BNC2 BNIP2 BNIP3L BPGM BPNT2 BRCA2 BROX BRWD3 BST1 BTBD10 BTBD17 BUB1 BZW1 C11orf58 C18orf54 C19orf33 C1D C1QL1 C1QTNF3 C1QTNF6 C1orf198 C2CD4B C2orf69 C3orf80 C5orf24 C5orf46 C6orf15 CAB39 CALB2 CALD1 CALM2 CALU CAMK2A CAMK2N1 CAMSAP1 CAMSAP2 CAND1 CAP1 CAPN2 CAPRIN1 CAPRIN2 CAPZA1 CAPZA2 CASK CASP4 CAST CATSPER1 CAV1 CAV2 CBFA2T3 CBFB CBX3 CCBE1 CCDC50 CCDC81 CCDC82 CCDC88A CCDC90B CCL13 CCNG2 CCNYL1 CCPG1 CD109 CD248 CD276 CD2AP CD300E CD320 CD44 CD55 CD58 CD9 CDA CDC27 CDC42 CDC42BPA CDC42EP3 CDC73 CDCP1 CDH11 CDH13 CDH3 CDK14 CDK15 CDK17 CDK2AP1 CDK6 CDK7 CDKL5 CDKN2B CDR2 CDSN CDV3 CDYL CELSR1 CENPE CENPF CENPI CENPK CENPN CEP135 CEP152 CEP170 CEP55 CEP57L1 CGB7 CGGBP1 CHD1 CHGA CHIC2 CHML CHMP1B CHMP2B CHORDC1 CHST11 CHST15 CHST3 CHST6 CHSY1 CHSY3 CIB4 CIROZ CKAP2L CKAP5 CLASP1 CLCF1 CLDN3 CLDND1 CLEC5A CLIC4 CLIP1 CLIP4 CLMB CLMP CLOCK CLTC CLU CMKLR2 CMTM1 CMTM3 CMTM6 CMYA5 CNIH4 CNN2 CNN3 CNNM4 CNOT1 CNOT12 CNOT6 CNOT8 CNTLN COL10A1 COL11A1 COL12A1 COL17A1 COL1A1 COL1A2 COL24A1 COL3A1 COL4A1 COL4A2 COL4A5 COL5A1 COL5A2 COL5A3 COL6A1 COL6A2 COL6A3 COL8A1 COL8A2 COLEC12 COMMD2 COMTD1 COPA COPB1 COPS2 COPS8 COQ10B COQ4 CORIN CORO1C COX6B2 CPEB2 CPNE8 CPOX CPPED1 CPSF2 CPZ CRCT1 CREB1 CREG2 CRISPLD2 CSDE1 CSGALNACT2 CSNK1A1 CSNK1G3 CSRP1 CST6 CTBP2 CTDSPL2 CTHRC1 CTNNA1 CTNNB1 CTSB CTSK CTTN CTTNBP2NL CUL4A CUL4B CXXC1 CXorf38 CYBRD1 CYFIP2 CYP27C1 CYP51A1 CYTH3 DACT1 DACT3 DAPP1 DBN1 DCBLD1 DCBLD2 DCHS1 DCLK3 DCN DCTN6 DCUN1D1 DCUN1D4 DDIT4L DDR2 DDX10 DDX18 DDX21 DDX60 DDX60L DENND2C DENND5A DEPDC1B DERA DGKH DGKI DHRS9 DHX15 DHX36 DIAPH2 DIAPH3 DIO2 DIP2B DIP2C DIS3 DKK1 DKK2 DKK3 DLAT DLEU7 DLG1 DLG5 DLX5 DNAJA2 DNAJB14 DNAJB4 DNAJC13 DNAJC24 DNAJC3 DNASE1L3 DNM1L DOCK1 DOCK5 DOCK7 DOCK9 DONSON DPM1 DPP8 DPY19L1 DPY19L4 DPYD DPYSL3 DR1 DRP2 DSE DSG2 DSG3 DST DSTN DTWD1 DUSP10 DUSP11 DUSP14 DUSP5 DUSP7 DYNC1I2 DYNC1LI2 DYNLT3 DYRK2 E2F3 E2F7 ECD ECM1 ECM2 ECT2 EDEM1 EDIL3 EDNRA EEA1 EFEMP2 EFNB2 EFR3A EFS EGFL6 EGFR EHBP1 EIF2AK2 EIF2AK4 EIF2S1 EIF3E EIF3J EIF3M EIF4E EIF4G3 EIF5A2 EIF5B ELAPOR1 ELK3 EMP1 EMP3 ENAH ENC1 ENDOD1 ENHO ENPEP ENTHD1 ENTPD1 ENTPD7 ENTREP1 EPDR1 EPHA2 EPHX2 EPHX4 EPS8 EPSTI1 EPYC EREG ERGIC2 ERI1 ERP29 ERRFI1 ESF1 ESM1 ESYT2 ETF1 ETV1 ETV3 ETV6 EXOC1 EXOC5 EXT1 EXT2 EXTL2 EYA4 EZR F2R F3 FAM111B FAM114A1 FAM149B1 FAM174B FAM177A1 FAM20B FAM3C FAM53B FAM91A1 FANCM FAP FAR1 FASTKD2 FAT1 FAT3 FAT4 FBN1 FBXL15 FBXL2 FBXL7 FBXO11 FBXO28 FBXO3 FBXO32 FBXO36 FCF1 FCHO2 FEM1B FEM1C FER FERMT1 FERMT2 FEZ2 FGD4 FGD6 FGF1 FGF11 FGF2 FGFBP1 FGFR1OP2 FHL2 FHOD3 FIBIN FIP1L1 FIRRM FIZ1 FKBP11 FKBP14 FKBP7 FLNA FLNB FLNC FLT1 FMN1 FMR1 FN1 FNDC1 FNDC3B FNIP1 FOSL1 FOSL2 FOXA2 FOXC1 FOXD1 FOXF2 FOXL1 FOXN2 FOXP1 FRAT1 FRMD5 FRMD6 FRRS1 FRYL FSTL1 FSTL3 FTSJ1 FYTTD1 FZD1 FZD6 FZD7 G2E3 G3BP1 G3BP2 G6PC3 GABPA GADD45G GALNT1 GALNT10 GALNT5 GALT GAN GANC GAPDH GAS1 GBE1 GBP1 GBP2 GBP6 GCC2 GDAP2 GDE1 GDF6 GDNF GEM GFM1 GFPT2 GGNBP2 GGPS1 GINS4 GJA1 GJB2 GJB3 GJB4 GJB6 GJC1 GKAP1 GLI2 GLI3 GLIPR1 GLIS2 GLRX3 GLS GLT8D1 GLT8D2 GLUD1 GMFB GMPS GNA13 GNAI3 GNB1 GNB4 GNG12 GNG7 GOLGA5 GOLGA7 GOLM2 GOLT1B GOPC GPATCH2 GPC4 GPC6 GPCPD1 GPD2 GPN1 GPR161 GPR176 GPR180 GPR87 GPRC5A GPSM2 GPX8 GREB1L GREM1 GRHL1 GRIP1 GRK1 GSK3B GTF2E1 GTF2H1 GTF3C3 GTPBP2 GUCA1A GULP1 GXYLT2 HAPLN2 HAPSTR1 HAS2 HAT1 HAUS2 HBP1 HDIP1 HEATR1 HEG1 HEPH HERC4 HHIP HIF1A HILPDA HIP1R HIPK2 HIPK3 HIVEP1 HIVEP2 HK2 HMCN1 HMGA2 HMGCS1 HMGN4 HMGXB4 HNMT HNRNPR HOMER1 HOOK3 HOPX HOXA1 HOXA3 HOXA4 HOXB2 HOXB3 HP1BP3 HPS3 HPS5 HRH1 HS2ST1 HSD17B6 HSF2BP HSPA13 HSPG2 HSPH1 HTRA1 IAH1 IARS2 IBSP ICAM1 ICMT IGDCC4 IGF2BP2 IGF2BP3 IGFBP3 IGFBP5 IGFL2 IHO1 IKBIP IKZF2 IL11 IL13RA1 IL17RD IL1A IL1RAP IL1RN IL20RB ILK IMPA1 IMPACT ING1 INHBA INHBB INPP4B INPP5F INPP5J INSIG2 IPMK IPO7 IQGAP1 IRAG1 IRAK2 IRAK3 IREB2 IRF2BP1 IRS1 ISM1 ITCH ITFG1 ITGA1 ITGA11 ITGA2 ITGA3 ITGA5 ITGA6 ITGAV ITGB1 ITGB1BP1 ITGB3 ITGB4 ITGB5 ITGB6 ITGBL1 ITIH1 ITPRIP ITPRIPL2 ITSN1 IWS1 JAG1 JMJD1C JOSD1 JRKL JUP KANK2 KANK4 KATNAL1 KAZN KBTBD2 KCND2 KCNJ11 KCNMB4 KCTD10 KCTD11 KCTD3 KCTD9 KDELR2 KDELR3 KDM3A KDM5B KDSR KERA KHDRBS1 KIAA0825 KIAA1217 KIDINS220 KIF12 KIF13A KIF14 KIF18A KIF20A KIF20B KIF23 KIF26B KIF2A KIF5B KITLG KLF10 KLF12 KLF3 KLF6 KLF7 KLHL20 KLHL24 KLHL28 KLHL32 KLHL5 KLHL7 KLK10 KLK4 KLK6 KLK7 KLK8 KLKB1 KNTC1 KPNA1 KPNA3 KPNA4 KPNB1 KRABD5 KRAS KRT13 KRT16 KRT17 KRT19 KRT6A KRT7 KRT80 KTN1 KYNU L3MBTL3 LACC1 LACTB LAMA3 LAMA4 LAMB1 LAMB2 LAMB3 LAMC1 LAMC2 LANCL3 LAPTM4A LASP1 LATS2 LAYN LCA5 LCTL LDHA LDHAL6B LDLR LEF1 LEMD1 LEPROT LGALS1 LGALS8 LHFPL2 LIF LIMK1 LIMS1 LIPH LIPN LMLN LMO7 LNPEP LONP2 LOX LOXL1 LOXL2 LOXL3 LPAR4 LPCAT2 LPP LRCH1 LRP1 LRP12 LRRC15 LRRC17 LRRC26 LRRC32 LRRC40 LRRC57 LRRC58 LRRC8A LRRC8E LRRCC1 LRRFIP1 LRRN1 LSM11 LSM12 LTBP1 LTBP2 LTN1 LUM LUZP1 LUZP2 LXN LY6G5C LY75 LYPLA1 MAB21L2 MACC1 MACF1 MAFF MAL2 MALT1 MAML2 MANBA MAP1LC3B MAP2K1 MAP3K2 MAP3K8 MAP4 MAP4K3 MAP4K4 MAP4K5 MAPK1 MAPK14 MAPK1IP1L MAPK6 MAPK7 MAPK8 MAPRE1 MARVELD1 MAST3 MATN3 MBD5 MBLAC1 MBNL2 MBOAT2 MBTPS2 MCC MCFD2 MCM4 MCM6 MCMBP MDFIC MED21 MEF2A MEGF6 MET METAP1 METTL15 METTL6 METTL8 METTL9 MEX3B MFAP2 MFAP3 MFAP5 MIB1 MICAL2 MIER1 MIS18BP1 MITF MKRN2 MLLT11 MMADHC MMD MMP13 MMP14 MMP16 MMP2 MMP28 MMP3 MN1 MNAT1 MNX1 MORC3 MORF4L1 MOSPD1 MOSPD2 MPDZ MPHOSPH6 MPRIP MPZL2 MPZL3 MRAS MRC2 MRPL15 MRPL19 MRPL3 MRPS10 MRPS6 MSMO1 MSN MSRB3 MT1F MTDH MTFR1 MTHFD1L MTMR2 MTMR6 MTR MTX2 MTX3 MUC16 MUC21 MUC4 MXD1 MXI1 MXRA5 MXRA8 MYADM MYH9 MYL12A MYL12B MYL9 MYLK MYO1E MYO9A MYO9B MYOF MZT1 NAA15 NAA50 NAALADL2 NAB1 NALF2 NAMPT NAPG NAV1 NAV3 NBEAL1 NBN NCAM2 NCBP2 NCEH1 NCK1 NCKAP1 NCOA5 NDC80 NDE1 NDFIP2 NDNF NDP NEDD1 NEDD4 NEK6 NEK7 NEMF NET1 NEXN NF1 NFAT5 NFE2L2 NFE2L3 NHS NID1 NID2 NIN NIP7 NIPA2 NIPAL4 NKAIN3 NKD1 NKIRAS2 NKX3-2 NLN NMD3 NMI NMNAT3 NMU NOD1 NOD2 NOG NOTCH2 NOTCH3 NOX4 NPAT NPC1 NPEPPS NPR2 NPR3 NPTN NPTX1 NPW NR1D1 NR3C1 NR4A2 NRAS NRBF2 NRBP1 NRIP1 NRIP3 NRL NRP1 NRP2 NRTN NT5C2 NT5E NTAN1 NTM NTMT2 NUAK1 NUDCD1 NUDT16L1 NUDT21 NUFIP2 NUMB NUP160 NUP54 NUP98 OAS3 OGDHL OGFOD1 OLFML2B OPA1 OPN1SW OPN3 OSBPL10 OSBPL11 OSBPL1A OSBPL3 OSBPL5 OSBPL8 OSBPL9 OSGIN2 OSMR OSTC OSTM1 OTUD4 OTUD6B OTUD7B OXR1 OXSR1 OXTR P2RY2 P4HA1 P4HA3 PABPC4L PADI1 PADI3 PAFAH1B2 PAICS PAK2 PALLD PALS1 PANK3 PANX1 PAPPA PAPSS1 PAQR3 PARD6A PARD6B PARN PARP4 PARVA PATL1 PAWR PBRM1 PCDH1 PCDH7 PCDHB10 PCDHB7 PCDHB9 PCDHGA12 PCDHGC3 PCGF6 PCMTD1 PCNP PCSK5 PCSK6 PCSK7 PDCD10 PDCD6IP PDGFC PDGFRB PDHX PDK1 PDLIM3 PDLIM5 PDLIM7 PDP1 PDPN PDS5A PDS5B PDX1 PEA15 PEAK1 PELI1 PELO PEX13 PFDN1 PFKP PGAM1 PGK1 PGM1 PGM2 PGM2L1 PGPEP1 PHACTR2 PHAX PHC3 PHF13 PHF20L1 PHF6 PHKB PHLDA1 PHLDB1 PHLDB2 PIAS3 PICALM PIEZO1 PIEZO2 PIGA PIK3C2A PIK3CA PIK3CB PIM1 PITPNB PITX2 PJA2 PKD1L2 PKIA PKN2 PLA2R1 PLAT PLAU PLAUR PLBD1 PLEC PLEK2 PLEKHA1 PLEKHA2 PLEKHA3 PLEKHA5 PLEKHA7 PLEKHG1 PLEKHG2 PLIN3 PLK3 PLK4 PLN PLOD1 PLOD2 PLS3 PLXDC2 PLXNA1 PMAIP1 PMP22 PNPLA3 PNPLA7 PNPLA8 PNPT1 PODXL POFUT4 POLK POLR1F POLR2B POLR2M PON1 POSTN PPARD PPARG PPAT PPBP PPEF1 PPFIA1 PPFIA2 PPFIA3 PPFIA4 PPFIBP1 PPIC PPP1CB PPP1R12A PPP1R18 PPP1R2 PPP1R3B PPP1R3C PPP1R3G PPP2CA PPP2R2A PPP2R3A PPP2R5E PPP3CA PPP3R1 PPP4R1 PPP4R2 PPP6R3 PPTC7 PRDM1 PRDM6 PRELID2 PRICKLE1 PRKAA1 PRKCA PRKCI PRKD1 PRKDC PRKG1 PRKRA PRMT3 PRNP PRODH2 PRPF18 PRPF40A PRR11 PRR16 PRR22 PRR5L PRRC1 PRRC2C PRRG1 PRRX1 PRRX2 PRSS23 PSD3 PSEN1 PSMA1 PSMA6 PSMC1 PSMC6 PSMD1 PSMD11 PSMD14 PSMD2 PSMD7 PTBP3 PTGDR2 PTGES PTGFRN PTGS2 PTHLH PTK7 PTPDC1 PTPN12 PTPN14 PTPN21 PTPN9 PTPRE PTPRG PTPRR PTPRU PTTG1IP PXDN PYDC1 PYGL PYGO1 QKI QSER1 QTMAN QTRT1 RAB10 RAB11FIP5 RAB12 RAB18 RAB1A RAB22A RAB23 RAB2A RAB31 RAB38 RAB3GAP1 RAB42 RAB5A RAB5C RAB6A RAB7A RAB8B RAB9A RAC1 RAD18 RAD21 RAD51AP1 RAI14 RALA RALB RALBP1 RANBP9 RAP1A RAP1B RAP2C RAPGEF2 RAPH1 RARRES1 RASA1 RASA2 RASA3 RASAL2 RASGRF2 RASSF3 RASSF8 RB1CC1 RBBP8 RBFOX2 RBM4 RBM41 RBM43 RBM7 RBMS1 RBMS2 RBPJ RC3H2 RCAN1 RCN2 RCOR1 RDX RECQL REEP3 REL RELA RELT REM2 REPIN1 REST REXO2 RFX8 RGS16 RHBDF1 RHOA RHOF RICTOR RIF1 RIMKLB RIOK3 RIPK2 RIT1 RLF RLIM RNASEH1 RND3 RNF11 RNF111 RNF13 RNF139 RNF141 RNF144A RNF145 RNF149 RNF167 RNF168 RNF169 RNF19A RNF2 RNF214 RNF217 RNF24 RNF6 RNMT ROCK1 ROCK2 RP2 RPE RPH3AL RRAGC RRAS2 RSAD2 RSF1 RSPH3 RSPRY1 RSRC1 RSU1 RTBDN RTF1 RTKN2 RTN4 RTN4RL1 RUFY2 RUNX1 RUNX2 RYBP RYK S100A10 S100A4 S100PBP S1PR3 SACK1A SACK1B SACK1D SAMD4A SAMD4B SAMD8 SAMD9 SANBR SAP130 SAR1A SATB2 SAV1 SBF2 SCAMP5 SCAND1 SCARB2 SCEL SCGB3A2 SCUBE3 SCYL2 SEC11C SEC14L2 SEC14L5 SEC23A SEC24A SEC24B SEC24D SEC31A SEC62 SECISBP2L SEMA3A SEMA3C SEMA7A SERINC3 SERINC5 SERPINB2 SERPINB3 SERPINB5 SERPINB7 SERPINB8 SERPINE1 SERPINH1 SERTAD2 SESTD1 SETD3 SETD7 SF3B1 SFR1 SFRP2 SFTA2 SFXN3 SGCB SGCD SGIP1 SGMS2 SGPP2 SGSM1 SH3BGRL SH3D19 SH3GLB1 SH3PXD2A SH3PXD2B SH3TC2 SHC1 SHCBP1 SHOC2 SIM2 SIX1 SIX4 SKAP2 SKIL SLAIN2 SLAMF9 SLBP SLC10A7 SLC11A1 SLC12A4 SLC12A6 SLC13A5 SLC15A4 SLC16A1 SLC16A11 SLC16A3 SLC16A4 SLC16A5 SLC20A1 SLC20A2 SLC25A24 SLC25A32 SLC25A43 SLC2A1 SLC2A10 SLC2A3 SLC2A5 SLC30A1 SLC30A7 SLC35A3 SLC35F5 SLC38A2 SLC39A10 SLC39A3 SLC43A3 SLC44A1 SLC5A3 SLC6A1 SLC6A14 SLC6A6 SLCO1B3 SLFN5 SLITRK4 SLK SLMAP SMAD2 SMAD3 SMAD7 SMC3 SMC4 SMC5 SMC6 SMG1 SMNDC1 SMPD2 SMPX SMS SMURF1 SMURF2 SNAI2 SNAP23 SNAPC1 SNRNP27 SNTB1 SNTB2 SNX18 SNX19 SNX22 SNX24 SNX6 SNX9 SOCS5 SORCS2 SOS1 SOX11 SOX4 SOX7 SP100 SP3 SP6 SPAG9 SPARC SPATS2L SPCS3 SPECC1 SPHK1 SPIB SPICE1 SPIN1 SPIN4 SPOCD1 SPOCK1 SPON1 SPOPL SPPL2A SPRED1 SPRN SPRR1B SPRR3 SPSB1 SPTAN1 SPTBN1 SPTLC1 SPTLC2 SPTLC3 SPTSSA SPTY2D1 SQLE SRFBP1 SRGAP2 SRP72 SRPX2 SSB SSC5D SSH1 SSPN SSR3 SSR4 ST3GAL4 ST6GAL2 ST8SIA2 STAC STAG1 STAM STAM2 STAMBP STAU2 STC1 STEAP1 STEAP2 STK17B STK24 STK3 STK38L STON1 STRN STRN3 STT3B STYX SULF1 SULF2 SUMO2 SUMO3 SUN1 SVIL SYDE1 SYNC SYNCRIP SYTL2 SYTL4 TAB2 TAF1B TAF2 TAGLN TANC1 TANC2 TANK TAOK1 TASP1 TAX1BP1 TBC1D2 TBC1D23 TBC1D8B TBCCD1 TBK1 TBL1XR1 TBX15 TBX3 TCEA1 TCEAL7 TCF12 TCF4 TCP11L1 TEAD1 TEAD3 TES TET1 TET2 TFG TFPI TGFA TGFB1I1 TGFB2 TGFBI TGFBR1 TGFBR2 TGIF1 TGM2 THBS1 THBS2 THUMPD3 TIAM2 TIMP2 TIMP3 TIPARP TIPRL TJP1 TM4SF1 TMBIM1 TMC7 TMCC1 TMED7 TMEM106B TMEM123 TMEM126A TMEM126B TMEM135 TMEM154 TMEM158 TMEM165 TMEM167A TMEM175 TMEM182 TMEM185B TMEM198 TMEM200A TMEM205 TMEM26 TMEM41B TMEM43 TMEM45A TMEM47 TMEM50A TMEM72 TMEM87A TMEM87B TMF1 TMOD3 TMPPE TMPRSS4 TMTC2 TMTC3 TNFAIP1 TNFAIP6 TNFRSF10B TNFRSF12A TNFRSF21 TNFSF4 TNKS2 TNS1 TNS4 TOP2A TOPBP1 TOR1AIP1 TOR2A TP53BP2 TPBG TPM1 TPM4 TPP2 TPR TPRN TRAF6 TRAM1 TRAPPC6B TREM1 TRIB2 TRIM59 TRIM6 TRIO TRIP10 TRIP12 TRNT1 TRPC3 TRPS1 TSC22D1 TSC22D2 TSG101 TSHZ2 TSHZ3 TSKU TSLIG2 TSPAN18 TSPAN2 TSPAN33 TSPAN5 TTC23 TTC9 TTLL5 TUBB TUBB3 TUBB6 TUFT1 TULP3 TWF1 TWIST1 TWSG1 TXNDC9 TXNRD1 TYW5 UACA UAP1 UBA2 UBA3 UBA6 UBAC2 UBASH3B UBE2A UBE2B UBE2D1 UBE2D3 UBE2E1 UBE2E2 UBE2H UBE2K UBE2Q2 UBE2V2 UBE2W UBLCP1 UBQLN1 UBR1 UBR5 UBTD2 UBXN2A UBXN4 UCHL5 UEVLD UFM1 UGCG UGDH UGGT1 UGGT2 UGP2 UHRF2 ULBP2 UNC5B UPK2 USP10 USP12 USP14 USP15 USP25 USP32 USP47 USP6NL VAMP3 VAMP4 VAMP7 VANGL1 VAPA VCAN VCL VCPIP1 VDR VEGFA VEGFC VEZT VGLL1 VGLL3 VGLL4 VMP1 VPS13B VPS26A VPS35 VPS37C VRK2 VSTM4 VTN WASL WDFY1 WDHD1 WDPCP WDR1 WDR26 WDR41 WDR43 WDR44 WDR47 WEE1 WIPI1 WNT10A WNT2 WNT5A WNT7A WWC2 WWP1 WWTR1 XAF1 XDH XIRP1 XPO1 XRCC5 XXYLT1 XYLT1 YAP1 YEATS2 YES1 YIPF5 YME1L1 YOD1 YPEL5 YTHDF3 YWHAB YWHAG YWHAQ YWHAZ YY2 ZBED2 ZBTB1 ZBTB11 ZBTB38 ZBTB41 ZBTB8A ZC3H15 ZCCHC14 ZCCHC9 ZDHHC20 ZDHHC3 ZDHHC5 ZEB1 ZEB2 ZFHX3 ZFHX4 ZFP36L1 ZFP91 ZFPM2 ZFYVE16 ZFYVE21 ZMYM2 ZMYM5 ZNF12 ZNF143 ZNF146 ZNF148 ZNF185 ZNF207 ZNF217 ZNF267 ZNF281 ZNF365 ZNF449 ZNF460 ZNF469 ZNF484 ZNF497 ZNF521 ZNF532 ZNF565 ZNF597 ZNF654 ZNF688 ZNF697 ZNF770 ZNF771 ZNF860 ZNFX1 ZSWIM6 ZWILCH
Column: Table10.XLSX-Table_S10-Table_S10_DEGs_between_high-m5C-score_and_low-m5C-score_group_Fdr_0_001
Caption: Click here for additional data file

Genes (1164): AAK1 AASDH AASDHPPT ABI1 ABI2 ACAP2 ACBD5 ACLY ACTR2 ACTR8 ACVR1B ACVR2B ADNP ADNP2 AEBP2 AFF1 AFTPH AGGF1 AGL AHCTF1 AHCYL1 AHI1 AKAP10 AKAP11 AKAP9 ALAD ALG13 ALKBH8 ALMS1 ALS2 AMMECR1 ANAPC1 ANAPC10 ANGEL2 ANKIB1 ANKRD13C ANKRD17 ANKRD26 ANKRD42 ANKRD49 ANKRD50 ANP32E ANXA7 AP1AR AP3B1 AP3M1 APAF1 API5 APOOL APPL2 ARAP2 ARFGEF1 ARFGEF2 ARFIP1 ARHGAP12 ARHGAP19 ARHGAP29 ARHGAP42 ARHGEF12 ARID1A ARID2 ARID4A ARID4B ARK2N ARL10 ARL5B ARMC1 ARPP19 ARRDC3 ASCC3 ASH1L ASXL2 ATAD1 ATAD2B ATE1 ATF2 ATF7 ATF7IP ATG2B ATP11A ATP13A3 ATP2C1 ATP6V1A ATP6V1C1 ATP9A ATP9B ATR ATXN3 ATXN7L1 AZIN1 B3GNT2 BACH1 BAG4 BAZ2B BBS2 BBS7 BBX BCL2L11 BCL7A BCL9 BCLAF1 BCOR BDP1 BET1 BICD1 BIRC2 BIRC6 BLTP1 BLTP3A BMPR1A BPNT2 BPTF BRAF BRCC3 BRD10 BRD3 BROX BRPF3 BRWD1 BRWD3 BTAF1 BTBD1 BTBD7 BTBD8 C1D C4orf46 C5orf24 CAND1 CANX CAPN7 CAPRIN1 CAPZA2 CARD8 CASP8AP2 CBR4 CBX1 CBX5 CCAR1 CCDC7 CCDC82 CCDC93 CCNE2 CCNG2 CCNJ CCNT2 CCP110 CD2AP CDC14A CDC14B CDC23 CDC27 CDC40 CDC42SE2 CDC5L CDK12 CDK17 CDK19 CDKL5 CDKN1B CEP135 CEP170 CEP192 CEP290 CEP350 CEP43 CEP44 CEP57 CEP57L1 CEP68 CEP76 CEPT1 CERS6 CGGBP1 CHAMP1 CHD1 CHD6 CHD9 CHMP1B CIRSR CKAP2 CLASP1 CLCC1 CLINT1 CLOCK CNOT2 CNOT4 CNOT6 CNOT6L CNOT7 CNOT8 CNTRL COG3 COPB1 COX18 CPEB2 CPNE3 CPSF2 CPSF6 CRBN CREB1 CREBZF CRNKL1 CSNK1A1 CSNK1G3 CSPP1 CSTF3 CTCF CTDSP2 CTDSPL2 CTR9 CUL4B CUL5 CWC22 CYB5R5 CYLD DAPK1 DBT DCAF10 DCAF12 DCAF17 DCLRE1C DCP1A DCP2 DCUN1D1 DCUN1D4 DDHD1 DDX17 DDX3X DDX46 DDX52 DDX59 DDX6 DEK DENND4C DGKH DHX15 DHX29 DHX36 DHX40 DHX9 DICER1 DIP2B DIS3 DLAT DLG1 DMXL2 DNAAF2 DNAJB14 DNAJC14 DNAJC16 DNAJC24 DNAJC27 DNMT3A DOCK7 DPP8 DPY19L4 DSG2 DST DYNC1I2 DYNC1LI2 DYRK1A DYRK2 E2F5 EAPP EIF2AK2 EIF4A2 EIF4E EIF4G2 EIF4G3 EIF5 ELF1 ELF2 ELMOD2 ELOVL5 EML4 ENOX2 EP300 EPB41L4A EPC1 EPC2 EPG5 EPM2AIP1 EPS15 ERCC6 ERCC8 ERMAP ERMP1 ESCO1 ETAA1 EVI5 EXD2 EXOC6B FAM133B FAM13B FAM149B1 FAM199X FAM76B FAM91A1 FAN1 FANCC FANCL FANCM FASTKD3 FBXL20 FBXL4 FBXO11 FBXO34 FBXO38 FBXO48 FBXO5 FBXW8 FCHO2 FEM1B FEM1C FER FGD4 FGFR1OP2 FIGNL1 FKTN FLT1 FMR1 FNBP1L FNIP1 FOXN2 FRMD4B FRYL FUBP3 FYTTD1 G2E3 G3BP1 GABPA GAPVD1 GAS2L3 GATC GCA GCC2 GFM2 GGNBP2 GIGYF2 GIT2 GK5 GLOD4 GLS GMCL1 GNAQ GNPTAB GOLPH3 GOPC GPATCH2 GPD2 GPR180 GSTCD GTF2A1 GTF2H3 GTF2I GTF3C3 GTF3C4 GTPBP10 GXYLT1 HADHB HAPSTR1 HAUS3 HAUS6 HBP1 HBS1L HDAC2 HDIP1 HEATR5A HEATR5B HECTD1 HELB HELQ HELZ HERC1 HERC3 HERPUD2 HIF1A HIPK1 HIPK2 HIPK3 HIVEP1 HLCS HMG20A HNRNPH3 HNRNPK HNRNPR HOMEZ HOOK3 HS2ST1 HSD17B4 HSPA14 HTATSF1 HYCC2 IBTK IDE IFNAR1 IFT56 IFT81 IKZF2 IKZF5 INO80D INTS6 INTS8 INVS IPMK IPO7 IPO8 IRAK4 IREB2 IRF2 IRF2BP2 ITCH IVNS1ABP JMJD1C JRKL KAT6A KAT6B KBTBD2 KBTBD4 KCTD18 KDM1B KDM3A KDM3B KDM6A KIAA0586 KIAA0753 KIAA1143 KIDINS220 KIF13A KIF16B KIF2A KIF3B KIF5B KLHDC10 KLHDC2 KLHL11 KLHL2 KLHL20 KLHL24 KLHL27 KLHL28 KLHL7 KPNA3 KRABD5 KRAS KRIT1 KRR1 KTN1 L2HGDH LANCL1 LARP1B LARP4 LARP7 LATS1 LCLAT1 LCOR LGALS8 LIMD1 LIN54 LIN7C LIN9 LMBR1 LNPEP LRBA LRIF1 LRIG2 LRPPRC LRRC40 LRRC58 LRRC8B LSM14A LTN1 LYPLA1 LYST LZIC MAGI3 MAGT1 MALT1 MAML2 MAML3 MAN1A2 MAP3K1 MAP3K2 MAP3K7 MAP4K3 MAPK1 MAPK14 MAPK8 MAPK9 MAST4 MATR3 MBD5 MBNL2 MBTD1 MCMBP MCTP2 MED1 MED13L MED14 MED17 MED20 MED21 MED23 MED28 MEMO1 METTL14 METTL15 METTL4 MFSD8 MIB1 MID1 MIER1 MIOS MIS18BP1 MKLN1 MLH3 MLLT10 MMGT1 MMS22L MORC3 MOSPD2 MPHOSPH9 MRPL42 MSH2 MSH3 MSH6 MSI2 MTDH MTF2 MTM1 MTMR12 MTRR MTX3 MYCBP2 MYLIP MYLK4 MYO6 MYSM1 NAA15 NAA16 NAA30 NAA35 NANP NAPG NARS2 NBEAL1 NBN NBPF3 NBR1 NCBP1 NCOA2 NCOA3 NCOA4 NCOR1 NDUFS1 NEDD1 NEK4 NEK7 NEK9 NEMF NEU3 NF1 NFAT5 NFXL1 NHLRC2 NIN NIPBL NLK NPAT NR1D2 NR2C2 NRIP1 NSUN3 NUCKS1 NUDT3 NUFIP2 NUP133 NUP153 NUP160 NUP54 NUS1 OCIAD1 OPHN1 ORC4 ORMDL1 OSBP OSBPL11 OSGEPL1 OTUD4 OTUD6B OXR1 PACRGL PALS1 PAN3 PANK3 PAPOLA PAPOLG PAPSS1 PAQR3 PARD3B PARG PARP8 PAXIP1 PBRM1 PCF11 PCMTD1 PCMTD2 PCNP PDE8A PDHX PDP1 PDP2 PDS5A PDS5B PDZD8 PELI1 PEX1 PEX13 PGGT1B PGRMC1 PHAX PHC3 PHF10 PHF14 PHF2 PHF20L1 PHF3 PHF6 PHF8 PHKB PHLPP2 PHTF1 PI4K2B PIAS1 PIBF1 PIEZO1 PIGA PIK3C2A PIK3CA PIK3R4 PIKFYVE PKN2 PLEKHA1 PLEKHA3 PLEKHA5 PLEKHA8 PLEKHF2 PLEKHM3 PLRG1 PNN PNPLA8 POLA1 POLR2B POLR2M POU2F1 PPAT PPIG PPIL4 PPIP5K2 PPM1B PPP1CB PPP1CC PPP1R12A PPP2R1B PPP2R5E PPP4R2 PPP6R3 PPWD1 PRDM10 PRKAA1 PRKDC PRMT6 PRP4K PRPF39 PRPF40A PRR14 PRRC1 PSPC1 PTBP3 PTCD2 PTK2 PTPN11 PTPN4 PTPRK PUM1 PUM2 PURA PUS10 PUS7L PWWP2A PXK QSER1 RAB14 RAB18 RAB28 RAB3GAP1 RAB3GAP2 RAB5A RABGAP1 RABGAP1L RAD21 RAD23B RAD50 RALGAPA2 RALGAPB RANBP6 RANBP9 RAPGEF2 RAPGEF6 RASA1 RB1 RB1CC1 RBAK RBBP5 RBL1 RBL2 RBM12 RBM12B RBM27 RBM41 RBM43 RBM7 RBMX RBPJ RC3H1 RC3H2 RCAN3 RCOR3 RECQL REL RERE RFC1 RFX7 RHOT1 RICTOR RIF1 RLF RLIM RMI1 RMND5A RNF111 RNF13 RNF141 RNF19A RNF2 RNF20 RNF38 RNF41 RNF6 RNMT ROCK1 ROCK2 RPAP2 RPAP3 RPRD2 RPS6KA3 RPS6KB2 RSBN1 RSBN1L RSF1 RSPH3 RSRC1 RSRC2 RTTN RUFY2 RYBP SACK1B SACM1L SAMD12 SAMD8 SART1 SASS6 SBF2 SBNO1 SCAF11 SCAF8 SCAPER SCARB2 SCLT1 SCO1 SCP2 SCYL2 SCYL3 SEC22B SEC24A SEC24B SECISBP2 SECISBP2L SENP1 SENP6 SENP7 SEPSECS SESTD1 SETD2 SETX SF3B1 SFT2D2 SIKE1 SIPA1L2 SIRT1 SKIC3 SLAIN2 SLC11A2 SLC12A6 SLC25A24 SLC25A30 SLC25A36 SLC25A40 SLC26A2 SLC30A1 SLC30A5 SLC30A6 SLC38A9 SLC39A9 SLC9A6 SLU7 SMAD2 SMARCA2 SMARCA5 SMARCAD1 SMARCE1 SMC2 SMC3 SMC5 SMC6 SMCHD1 SMG1 SNAPC3 SNRNP27 SNRNP48 SNX14 SNX25 SNX4 SNX6 SOCS7 SON SOS1 SOS2 SP3 SPAG9 SPAST SPATA13 SPCS3 SPICE1 SPIN1 SPIN3 SPIN4 SPOPL SPPL2A SPRY3 SPTLC1 SPTY2D1 SRBD1 SREK1 SRFBP1 SRP54 SRP72 SRPK2 STAG1 STAG2 STAM STAM2 STAT5B STAU2 STK3 STRADB STRBP STRN STRN3 STT3B STX17 STXBP3 SUPT16H SUV39H2 SUZ12 SYNRG TAB2 TAB3 TADA2A TAF1 TAF1B TAF2 TANK TAOK1 TAOK3 TASP1 TAX1BP1 TBC1D23 TBC1D5 TBCEL TBCK TBK1 TCEA1 TCP11L2 TDG TERF1 TET2 TFAM TFCP2 TFDP2 TGDS TGOLN2 THAP5 THAP6 THOC2 THUMPD1 TIA1 TIGD2 TIPRL TIRAP TLK1 TMED10 TMED5 TMED8 TMEM131 TMEM161B TMEM167A TMEM167B TMEM170A TMEM184C TMEM209 TMEM33 TMF1 TMLHE TMPO TMPPE TNKS2 TNPO1 TNRC6B TOP2B TOPBP1 TOPORS TP53BP1 TPP2 TPR TRAK2 TRAPPC8 TRIM13 TRIM24 TRIM33 TRIP11 TRPM7 TRUB1 TSLIG2 TSTD2 TTBK2 TTC17 TTC21B TTC3 TTC5 TUBE1 TUBGCP3 TWF1 TYW3 TYW5 UBA2 UBA3 UBA6 UBE2D3 UBE2G1 UBE2K UBE2W UBE3A UBE4A UBN2 UBQLN1 UBQLN2 UBR1 UBR2 UBR3 UBR5 UBXN2B UBXN4 UBXN7 UCHL5 UEVLD UFM1 UHMK1 USP1 USP12 USP16 USP24 USP25 USP28 USP33 USP34 USP37 USP38 USP46 USP47 USP49 USP53 USP8 UTP14C UTP23 VCPIP1 VEZF1 VEZT VIRMA VMA21 VPS13B VPS13C VPS36 VPS41 VPS54 VTA1 WASL WBP4 WDPCP WDR11 WDR20 WDR26 WDR36 WDR44 WDR47 WDR48 WDR89 WWC2 WWP1 XIAP XPO1 XPO4 XRN1 XRN2 YIPF4 YLPM1 YME1L1 YTHDC1 YTHDC2 YY1 ZBTB1 ZBTB11 ZBTB25 ZBTB26 ZBTB33 ZBTB34 ZBTB39 ZBTB44 ZBTB49 ZC3H11A ZC3H13 ZC3H14 ZC3H15 ZC3H6 ZC3H7A ZCCHC10 ZCCHC2 ZCCHC4 ZDHHC13 ZDHHC20 ZFAND4 ZFAND5 ZFP14 ZFP62 ZFR ZFX ZGPAT ZKSCAN1 ZKSCAN3 ZMYM1 ZMYM2 ZMYM4 ZMYM5 ZMYM6 ZMYND11 ZNF107 ZNF12 ZNF124 ZNF140 ZNF141 ZNF146 ZNF148 ZNF155 ZNF17 ZNF184 ZNF197 ZNF221 ZNF223 ZNF225 ZNF227 ZNF230 ZNF235 ZNF236 ZNF254 ZNF260 ZNF267 ZNF273 ZNF277 ZNF28 ZNF280C ZNF283 ZNF292 ZNF304 ZNF318 ZNF320 ZNF322 ZNF326 ZNF333 ZNF33A ZNF350 ZNF383 ZNF407 ZNF41 ZNF417 ZNF430 ZNF431 ZNF44 ZNF45 ZNF451 ZNF461 ZNF462 ZNF468 ZNF484 ZNF490 ZNF493 ZNF506 ZNF507 ZNF510 ZNF518A ZNF519 ZNF543 ZNF550 ZNF551 ZNF561 ZNF566 ZNF567 ZNF585A ZNF608 ZNF611 ZNF616 ZNF619 ZNF627 ZNF638 ZNF641 ZNF644 ZNF654 ZNF664 ZNF669 ZNF674 ZNF675 ZNF680 ZNF699 ZNF713 ZNF714 ZNF721 ZNF75D ZNF761 ZNF765 ZNF770 ZNF776 ZNF780A ZNF780B ZNF792 ZNF800 ZNF81 ZNF836 ZNF845 ZNF91 ZNRF2 ZRANB2 ZRANB3 ZSCAN30 ZSWIM6 ZYG11B
Column: Table4.XLSX-Table_S4-Unnamed_28
Caption: Click here for additional data file

Genes (100): ACTR2 ANKRD50 ANP32E ARAP2 ARHGAP29 ARHGAP42 ARRDC3 ATF2 ATF7 ATP13A3 ATP9A B3GNT2 BACH1 BAG4 BICD1 BIRC2 CCDC82 CD2AP CDKL5 CEP170 CGGBP1 CTDSPL2 DCUN1D1 DGKH DHX15 DPP8 DSG2 DYNC1I2 EIF2AK2 EIF4G3 EML4 FANCC FOXN2 FYTTD1 HDIP1 HIF1A HIPK2 HIPK3 HS2ST1 IKZF2 IPO7 KDM3A LIN9 MALT1 MAML2 MEMO1 MSH2 NBN NEK7 NFAT5 NIN NLK NRIP1 OTUD4 OXR1 PDP1 PEX13 PHF6 PHLPP2 PIEZO1 PIGA PIK3CA PLEKHA5 PPAT PPP1CB PPP2R5E PPP4R2 PRKAA1 PTPRK QSER1 RASA1 RBM7 RIF1 RLF RNF2 RSF1 SECISBP2 SESTD1 SF3B1 SLAIN2 SLC12A6 SMAD2 SNX6 SOCS7 SPICE1 STK3 STRN STT3B TAB2 TAF1B TANK TASP1 UBXN7 UCHL5 VPS13B WDR26 WWC2 XPO1 ZBTB39 ZFAND4
Column: Table6.XLSX-Table_S6-Table-S6_m5Cclusters_prognostic-related_DEGs_Univariate_Cox_regression_analysis
Caption: Click here for additional data file

Paper: PMC9437259
